Paper: PMC10005898 (part 2 of 3)
Gene lists read by software from the paper's tables and supplementary files (Rummagene). Names were converted to human gene symbols, whatever the organism studied; row order is not kept.

Column: JCB_202201027_DataS1.xlsx-Perseus_out-Gene_names
Caption: of these two sets with our list is indicated in Fig. 1 C and **Data S1**  shows T-test significant YFP-PML+ATO/WT U2OS+ATO  Click here for additional data file
Genes (2055): LTBP1 CKAP4 TRMT1L SIMC1 PIGU ZDHHC8 KRR1 MYO19 POLR1F KANSL2 ABCF1 HARS2 RBM7 MYBBP1A MSH2 WDR33 PRR11 AMOTL2 ARFGAP1 SMARCB1 ZNF516 ILF2 RBBP6 NUP98 RPL28 PPHLN1 HSPA8 ZNF316 EPB41L2 RPS9 IRF2BP2 METTL17 FAM120A PRKCA PDPR TAP1 RHOF RIF1 ILF3 MLF2 HNRNPF POLD3 PXDN AIFM1 RAD54L2 TMEM131 NSMCE1 DNAJC3 NDC80 FIG4 SLX4IP TLN1 CNN1 L2HGDH ADAR CTR9 EEF2 KMT2A TGM1 THOC2 ATP5F1B FASTKD5 RBBP7 BAZ1A GTF3C2 COBL SMC4 MBNL1 COQ8B LMCD1 RPRD2 ANAPC1 RPL3 LPCAT3 P4HB MAN1B1 INAVA MCM6 PREB POP1 PSMD14 DNM2 RRS1 RFC5 FADS2 MYO1D CDC20 MCM3AP DHX29 ARCN1 LRRC59 LONP1 HK2 DNAJB5 FNDC3A CDKAL1 GIT2 CDK18 MTG1 PKP2 RPL7A CAPN5 GNB2 MISP GNB1 MCRS1 HMOX1 PNN KIRREL1 SP3 NHS CEP55 RNF114 SLC16A1 HNRNPDL RCC1 RBM14 ATAD2 NSUN4 PYCR1 ACTR3 CMSS1 CLTC EIF3I NCAPH SEC61A1 HOXA9 CORO1C COL12A1 EHMT2 VPS45 ATM BCLAF1 SDF2 SIPA1L1 UTP6 AHDC1 GTPBP6 MOGS MT-CO2 EIF2S2 AMOT SYNE2 RUNX2 SNRNP40 OTX1 FEN1 NDUFS8 NDUFA10 FCF1 MED24 PUF60 SMC2 TTF2 FAM222B RUNX1 SLC35B1 PCBP2 PRKRA EPC1 PDHA1 AATF COPG1 DHX36 HNRNPA3 PSMC6 INO80 TAOK2 SMARCE1 PHC1 AGK TRAP1 BUD23 RPL19 RPL18 NBAS INTS8 RAE1 CKAP5 ABCF2 ACD TRIM22 AKAP8L ACSL1 HOXA1 SFPQ SBSN SRRM2 SNIP1 YLPM1 RFC1 HEATR1 SAV1 HNRNPM CLK3 EIF2B4 SCYL1 RARS1 RPL14 TRMT61A TRIOBP NUP62 NUP85 RECQL5 CEP135 NUP155 DDX17 HIRA KPNA3 FOXRED1 RNF20 SACK1G LSR DAPK3 SFXN1 BAG2 CLU DDX49 SLC25A6 YY1 SLX4 IK SLF2 TCP1 HNRNPH2 HAPLN3 FHL3 ERBIN MAK16 EED CRIP2 PIGS ATAD1 STT3A JUNB LUZP1 EFR3A RCL1 ZNF219 IFI16 MRPS35 NOL10 FOXA2 BCAS2 LARP4 SFXN2 NUP43 DTX2 ZNF281 DDB1 ANAPC5 RBM39 GPC1 AQR TRAF4 KARS1 NCBP3 MBOAT7 OGT SYTL4 CHD7 P4HA1 NNT CSNK1D ATP5PB RPS20 DDX41 XPO7 GFAP PYCR2 PHF23 EMC1 SLC27A1 POR ZMYM2 SF3B4 LDHB RBM28 SRSF7 CLASRP ORC3 KDM5A POM121 NT5DC2 SOAT1 KANK2 MED19 LEO1 OXCT1 KIFC1 TRAF7 RMDN3 YARS2 MOCS1 ZNF609 AFAP1 CHCHD6 EMC2 RPS3A CBFB POLR3D DOCK7 MAP4K5 RBM15B RNGTT SAFB PRPF31 COPB2 RAI14 SERPINH1 MCM7 DDOST GAR1 UFL1 SBDS CBX2 TRIM21 TGM2 FAM91A1 CBR1 ANXA1 SEC16A SLTM MAP4K3 WDR24 EIF4G1 TASOR G3BP1 SMAD1 HCFC1 DDX23 SFXN3 VDAC3 G6PD RPS18 PDCD11 MIIP POLR2E MRE11 EXD2 THOC5 ARID1A VWA8 UQCRC2 TRIO LSS SEC23A LIG3 USP8 DCAF7 NF1 NUP160 RRP1B TFIP11 GOT2 LLGL1 DROSHA ZCCHC8 NARS1 SAP30 LRWD1 SRSF2 PKM CSTF3 TTN NOP2 NUP93 DAZAP1 LOXL2 YTHDF2 PRDX1 PRRC2B TRAF2 LSM14A RBM25 TRIM28 RBM26 CDC27 IQGAP1 CORO2A GPBP1L1 AP1M1 PFKM CWC22 CTNNB1 NEFL SIN3A VPS16 RACK1 CORO2B ALDH16A1 TMEM214 KHDRBS1 CLEC11A PLAA CLPB SRCAP PA2G4 HSP90AA1 MAF ABCD3 DDX47 ERCC2 HSPB8 MSH6 TAF6L CHAMP1 PML UGDH ARHGEF7 PCF11 HNRNPR FTSJ3 KAT5 TCF4 CNOT4 ATXN2 CENPB ACTG1 CEP170B ACAA2 ATP5F1C PPP2R1A NOM1 NARS2 WDR82 VARS1 NMD3 MT-ND4 WDR18 SHKBP1 NOP14 NUFIP2 TMX1 MTCH2 STAG2 UTP14A EIF2AK2 EIF4E AKAP8 DHX15 HNRNPU CDK5RAP1 PDE12 ACTL6A ZC3H18 NCAPD3 TBL3 AHNAK PABPC4 BRMS1L BRD1 DPYSL3 RPS16 DDX21 HIVEP2 ING4 CAPRIN1 KANSL1 LEMD3 NCAPD2 DDX5 CYB5R3 INTS7 USP10 ZKSCAN1 WDR3 DNTTIP1 TGFB2 MRPL22 ATP5PO AFG3L2 EIF6 CAVIN1 TMEM11 PUM3 PRPF6 MRPL37 MGA RBM27 H3C15 PTPN13 GLI2 RPA1 AIMP1 RPS2 PHLDB2 DNAJB6 EBNA1BP2 RRP12 HLTF ZNF496 AP2A1 TOP3A SMARCC1 MACROH2A1 SIRT6 NOP58 MED14 HNRNPL TSLIG2 TRABD APTX XRCC5 CNOT1 SUCLG1 KIF20B KCTD15 CENATAC RPL9 EXOC6B CSTF1 SENP2 EMG1 PIAS4 NFIA MCM3 CHCHD3 AXIN1 CHERP RPL11 HM13 GFPT1 MNAT1 SAFB2 ERCC4 ZNF143 EPS8 PARP1 SUCLA2 SRCIN1 VCP SLU7 SHPRH TJP1 ACO2 RPS4X TRIP6 DST RPS15A DLG5 DDX1 ZNF512 LBR DIS3 PDIA3 MTHFD1L ARHGEF40 SNRNP200 GLE1 TET2 DDX50 PSMD2 PPP1R13L ZC3H15 NUP214 MTA3 SHMT2 XRN1 VAPB POLR1C NDE1 TNS2 AP5B1 RAN FDFT1 ACSL4 DCD SMC6 SGF29 FARSB MRPS22 RBM6 NIPBL AURKB MAOA MEN1 GLS MLLT1 LDHA SACK1H ABCF3 RRBP1 RPL6 YTHDC1 HMG20A PYCR3 MED23 LTBP2 TOR1AIP1 MTPAP DDX10 RNF216 PLEKHG3 DRG1 HNRNPA2B1 INTS5 ARFGAP3 RSL1D1 CTNNBL1 TSPYL2 CDKN2AIP SYMPK RPS3 ILK ZBTB7A HDAC3 CRNKL1 SART3 GOSR1 EIF5B YEATS2 LRCH3 WRNIP1 U2AF1 IRS1 WDR59 NES GPAA1 CENPN PFKP NOP9 THRAP3 GUF1 YY2 MYO18B NOLC1 LENG8 ERLIN1 TCF25 SLC3A2 PHB1 UTP4 PSMC1 RDH14 PC RANBP2 PSMC4 UBAP2L TARS2 ALAS1 EXOSC1 ATXN2L CACTIN THOC3 KDM1A RCOR1 YBX1 PGK1 TRPS1 ING5 ACTR1A WDR75 NIFK TRIM33 TM9SF3 GSTO1 FXR1 RPL8 MAGED2 CYRIB SENP6 TOE1 RFC2 REXO4 YEATS4 ACTN1 ESYT1 TOMM34 BMP2K NSMCE2 DHCR24 PRPF4 USP3 SF3A3 NDUFS2 EZHIP NOB1 H4C1 CCN2 LRCH1 ARHGEF2 LAS1L MCCC1 ORC2 CCT8 NOC2L PEAK1 KLF16 SQLE DOCK6 AGPS ANXA11 GSDMA DHCR7 DNTTIP2 GTF2H4 EFTUD2 MYOF SRSF5 USP6NL VDAC1 KIF22 HSPA9 ZNF384 RTF2 JUP MICAL2 CARS2 CDK7 DSC1 MECOM DNAJC13 DYNC1H1 CAPZA2 USP42 NDUFS1 DHX8 STOML2 PIGK YES1 TRIM27 MAD1L1 PRKCD NEMF GTF3C1 BCOR KHDRBS3 PDIA6 CCT4 TFB2M TRMT6 MAP1S USP22 USP54 PXN SUMO1 DKC1 SSC4D TROAP CNP POLDIP3 S100A9 NFS1 THOC1 LAMA5 SRSF3 CD2BP2 SLC25A1 H1-1 TIMM50 TRMT1 MYO1B ING3 MRPL10 CUL1 AGFG1 RPUSD3 PACSIN3 API5 PISD CBX3 SLC25A22 SYNPO GAPDH NDUFV2 NOSIP PARP14 TUBA1C MCAT PLEC TUBB6 TAOK1 CDC40 LSG1 MPHOSPH8 TK1 UHRF1 NSF NSMCE3 FHL1 DNAJC10 CAPZA1 MRPL24 C2CD4C SF3B3 MKI67 ZNF532 MYEF2 SMPD4 CWC25 CTNNA1 BRIX1 RNF111 U2AF2 PRORP SAP30BP PTRH2 RNMT CPSF3 TNFAIP1 PIMREG KIAA1217 PTPN21 METAP1 NEK7 CORO1B UBN1 IKBIP IQGAP3 LUC7L2 TRIM8 ZNF362 PSMD7 FANCI TP53BP1 NDUFS7 MARK2 MYO18A CDK9 ZC3H14 PTCD3 SPCS2 CEP170 HUWE1 DARS2 FAR1 RPL7 HIPK1 RUVBL2 CDK12 MBD3 RPP30 ZFR VPS35 CCT5 ATP6V1H SMTN TNRC6A SF1 HADHA EIF2S1 STIM1 NDUFAF4 AUP1 CD109 PHGDH IQSEC1 INTS1 C6orf15 CSDE1 TOP2B DVL3 GTPBP8 SMAD2 SMCHD1 STXBP2 XRN2 NDUFS3 AK4 SUGP1 TNS1 PHLDB1 LPP PGAM5 PARP9 POLR1A DCAF13 EP300 MRPS15 CCNQ BAIAP2L1 LARP1 SLC25A5 FLNB MYLK DHX16 GTF2H3 PIAS3 NSA2 CSRP1 CNOT12 ZNF148 NBN P3H3 CSE1L ERLIN2 MYH9 CHTF18 AP2M1 PPP1R10 LZTS2 LIMA1 ITPR3 DDX46 SLC25A11 TFB1M TGFB1I1 DDX52 KPNA6 MTA1 MTREX RAB13 TAF4 HDLBP GPX8 AKAP17A SPATA2 HP1BP3 CCT3 BCL11B PSMD3 DSP L3MBTL2 RPL10A EHD4 SCD5 CDYL PELP1 PPP1R8 APOBEC3C DNAJC11 CDH2 ZNF644 ABCB10 LOXL1 SAP130 MBD2 ACOT9 ANLN ARMCX2 SCFD1 TOP2A DNAJA3 RBM8A YWHAZ WAC FBN2 SRPRA RLIM LMNA HSD17B10 PPP1R18 NIPSNAP2 TRA2B JCAD DDX18 GTPBP4 ZBTB2 KCTD10 SETD1B TUBB4B RGPD3 AHCTF1 PKN2 SRSF1 MRPL45 VIM HDHD5 NUP37 COPA MRM2 VDAC2 DPYSL2 TCERG1 TNPO1 XIRP2 USP39 SRRT BRAT1 PEX11B SF3B1 PTBP1 SERPINE1 INTS14 VPS26A RBM12B AIFM2 TNRC6B KIF2A PSMC3 SPATA20 DECR2 HACL2 OSBPL10 ARVCF STXBP3 PRKDC VGF DARS1 PMS2 RRP8 SMC1A PFKL DHRS7 KIDINS220 IPO8 GPATCH8 FOXJ2 NAT10 HSP90AB1 NUP188 MRPS25 RING1 PDS5A POLR1B NPM1 ITPRID2 SNRNP27 MRPS31 RPL18A DDX6 GNL3 MDN1 PALLD DUSP11 RASSF8 POLR1E NSUN2 TRIM38 ANKRD17 GLRX3 AGO2 FASN MYO1C MORC3 RBMS1 TTC14 WDR6 ZNF652 EIF3L NONO MAGI1 WDR36 LPCAT1 OAS3 PKP3 FARP1 KMT2E PDHX ARID2 TMEM201 NUCLEOLIN ARFGAP2 RXRB MYH10 PDS5B PDLIM2 GMPPA RAD21 SUPT16H ARMCX3 DDX39B GPBP1 RPS11 INTS10 MRM3 IDH3B PAICS ZNF185 SORBS2 NGDN MAGT1 NKTR EWSR1 SDAD1 EIF4A1 USP34 ZNF740 AFF4 SQSTM1 POLR2C EARS2 MTHFD2 DNAJA1 AGRN ZMYND8 TCF20 XPC ALYREF MYADM TINF2 APOBEC3B RBM45 PTPN14 HSD17B12 TIAL1 DLST AP1G1 QPCTL TRIM32 DDRGK1 DDX51 AHNAK2 EIF3D ALDH18A1 SLAIN2 PPIE RAB11FIP5 ARHGAP21 CAMK2G GRB10 MYO5A FLNA MRPS26 CCT7 MAZ ALDH1B1 MPHOSPH10 BRD4 ZBTB39 EIF3G FHL2 LOXL4 GCN1 PAPSS1 RUVBL1 POLG TAF2 RPS5 PARD3B RBM4 INTS4 IRF2BP1 KIF7 TMTC3 CPSF7 ITPR2 ERH EIF4E2 TINAGL1 AP3D1 RPS23 SRPRB RBM22 FLOT1 CAMSAP1 CAMSAP3 PPIG EIF4G2 COPE RPL4 TUBB RPL21 SAMHD1 LGALS3BP SRSF9 DTX3L TONSL DHRS7B URB2 RBM4B ADD1 G3BP2 BCKDK RPLP1 FSCN1 VPS18 MTUS1 DHX38 ZNF451 LRRC47 PUS1 FNDC3B ZNF217 RAD18 VRK2 ANAPC7 GTF2I RPL12 EXOSC4 SPOUT1 WDHD1 SLC25A15 STX5 ERCC3 RTCB FBRS TUBA3E IDH3G TRIM25 PCGF1 P3H1 SPEN EEFSEC PSMD12 PTPN2 ME2 SENP1 RPS6 PSMC2 ERAL1 LIMD1 RRP9 ZMYM3 SMARCC2 SIPA1 HSD17B11 TRRAP LMO7 COPB1 UACA PAK4 RDH11 ZC3H13 PLEKHA7 GET3 ACLY SART1 MIDEAS PAXBP1 RPS10 SIPA1L3 NHSL1 FASTKD4 PPP1R12A DHX40 THUMPD1 ZBTB7B ENO1 RPF2 PLEKHG1 RTRAF PNKP DNAJB11 EXOC4 NOL6 RCN2 MTCL1 RBMS2 EXOSC10 ESF1 PAPOLG NDUFA9 INPP5K TBL2 NOC4L KIF20A KAT8 ZFHX3 XAB2 MLH1 MAGEC1 RBM15 FBXL6 ZDHHC5 HNRNPK NCAPG TSLIG3B STIM2 RAVER1 PTRH1 DDX55 PDHB SLC67A1 CSPP1 PRAME PRPF40A EP400 NUP42 LIMS1 RHOC EIF4A3 FLNC NCBP1 FDXR RPL13 ZNF622 MTIF2 DNAJB12 TPRN LUC7L3 PCGF5 PPIL2 CWF19L1 SLC7A5 LAMC2 TBL1XR1 DSG1 HBS1L HSD17B4 IMMT TAF15 CPNE3 DCAF1 PRKAG1 RACGAP1 DPY19L1 CPSF4 STEEP1 HSPA5 DHX33 EIF3E TCF12 EHMT1 PARD3 KIF23 HNRNPC PDLIM5 SLC39A7 PUM1 JMJD1C LRPPRC FOXM1 CYFIP1 MACF1 TMEM43 KMT2B TJP2 MCU HNRNPA1 NELFE MAP1A MRM1 SND1 CYC1 ACIN1 GRN PDF FECH BAZ2A RPL5 CAND1 UBAP2 YIF1B KRT18 TRMT2A TMOD3 ZNF207 ZNF608 LTF SAP18 BNC2 CLPX LASP1 UPF1 MRPS5 DLD NFIB SQOR MRPS2 ALDOA ZC3HAV1L LRCH4 NUP107 EIF3M PTPMT1 CEP72 CPOX TOMM70 TECR EXOSC3 ABHD12 UBR5 KIF4A MAGEB2 COLGALT1 DBN1 SCAF8 ZBTB20 PATZ1 ZNF280B RPS7 FOXK1 DAP3 NDUFV1 EIF2D RAD50 MAP4K4 SETMAR BAG3 NFXL1 FOXK2 SEC31A SNTB2 FUS NOL11 EEF1D FBL APOOL ADD3 SMARCA4 TSFM EIF2A ACAT1 SUGP2 DIMT1 PHB2 MRPS23 SVIL CTNND1 SLC25A13 OSBPL3 AUTS2 GLYR1 ZNF106 SRSF10 CPSF2 WDR11 NXF1 RECQL DCLRE1B SMAD4 SMARCA5 SMARCD2 H1-10 WFS1 RPSA RCC1L WAPL TAMM41 HSDL2 HSPG2 DYRK1A ABLIM2 AJUBA SYNCRIP ATN1 MRPL15 LPXN CTPS1 RBPMS2 RBM17 XRCC1 ACOX1 SNW1 KLF5 EMC3 ALG3 EZH2 PTGES2 RNF213 CCAR2 UGGT1 DNAJC16 SHROOM3 POLRMT COIL STOM POM121C SUN2 CAPZB ALDH6A1 NCOA5 AP2B1 RER1 BMS1 WDR43 ARID5B PHF3 THOC6 PNPT1 CTCF U2SURP CSNK1A1 JUN METTL15 VAPA PLAT SNRPD3 SIN3B SCRIB GEMIN5 PAPSS2 PRPF38A DIDO1 PKP4 CLASP1 DHX37 VARS2 MYO6 GOLT1B EHD1 NFIX H1-2 PBXIP1 CASP14 TRIM4 USP48 FAF2 ALG9 MYH14 IGF2BP2 NUP153 ZNF592 SLC27A4 RPN1 HDAC2 CCNT2 TP53BP2 PARD6G RNPS1 CHD8 PRRC2C DERA ZMYM5 CCNT1 ANKFY1 FARSA SEC24C PLK1 PLOD3 TRAF6 SON PARS2 MDH1 SHROOM2 NKRF RB1 URB1 AP3B1 CFL1 SH3BP4 HIVEP1 TFRC SLC35E1 SUCLG2 TMEM209 RFC4 SUMO3 GTF3C4 SDHA ERC1 PPP1CB NUMB SEPTIN9 CCDC51 ADNP REPIN1 USP5 DNAJB1 KDM3B TRA2A INTS3 SRRM1 NCOR2 RGPD8 SRP72 SGPP1 KRT2 KCTD3 ACTR8 POLR2A PLEKHA5 GNL2 TOPORS GANAB AMOTL1 NDC1 OPA1 ZC3HAV1 NPLOC4 RFC3 CAMSAP2 SPTAN1 DNMT1 NCLN MTHFD1 PCGF3 MCM5 TIMM44 CCN1 RNF168 SLC2A1 IARS2 ARID1B TENM2 ARPC1B SPECC1 PRAG1 MEF2D HSPD1 YME1L1 PES1 UTRN FIP1L1 RIOX1 ACTN4 OSBPL5 PTPRF CDK10 SNRNP70 SPTBN1 CCAR1 ZZZ3 ZFPL1 DNAJA2 WTAP NUP205 PTPN1 CYP51A1 PPFIBP1 DLAT CPSF6 POLE CAD FASTKD2 EPPK1 ASPH LZTS3 SERBP1 ZNF638 SFSWAP SLC25A10 PCCB ATR WDR5 UTP15 PRPF38B DNMT3A SORBS3 AFDN CREBBP TMLHE NUMA1 PSMA1 DDX20 VTI1B TEX10 IMP4 PIAS1 PSMC5 KRI1 MRPS7 EDC3 RMP64 RBBP4 PPIL4 TNRC18 CCDC47 GIGYF2 LMNB2 PCBP1 TACO1 ZBTB25 ARGLU1 NSUN5 BRMS1 PCID2 LAMB3 FRMD6 EGR1 DPF2 DMAP1 SLC30A7 PRRC2A WDR1 DNAJA4 MCM2 SLC25A40 GTPBP10 PWP2 SETD1A ZC3H11A SUFU ATAD3A ETV6 AP3M1 RALY PAF1 LARS1 COX15 MTA2 PPP1R9B INTS6 TAP2 TMEM41B HNRNPAB AIMP2 DPM1 ACTR2 SRSF6 NUP210 LONP2 MATR3 PRR12 RBBP5 ZC3H7A DDX28 RPN2 MMS19 HAPLN1 NTPCR STAT1 BAZ1B ICE1 KTN1 VEZF1 CAV1 EEF1G ZBTB33 TRIM24 ASH2L CHD1 INTS13 CHD1L KDM2A MSH3 CPSF1 NIPSNAP1 CEBPZ CRYZ PRKCI MED16 CDC73 HS2ST1 YTHDF3 KPNB1 PHF14 PBRM1 PRPF8 PDLIM7 MAGED1 RPL7L1 TBK1 FBLL1 CUL4A TENM3 NUP133 NOL9 RSAD1 MRPS18B FLII IMPDH2 MICALL2 HDAC1 STAU1 CSRP2 USO1 ORC1 GATAD2A SUN1 DDX42 SAMD1 CMAS EIF3A KDM5B DHX9 SUPT5H ZNF24 PHF6 ACADM NOA1 STRBP HSPB1 CBX8 NHSL3 DCTN4 KIF5B POLR3A DNAJB14 ZW10 MRPL19 TRIM56 S100A8 GULP1 MCM4 ZNF646 GTF3C3 POLD1 SNX8 MAP3K20 RP9 MCRIP2 PCCA MPRIP SETX PCK2 SEC23B MRPS9 SUPT20H PRPF19 DECR1 CAPN2 TRIM3 DHRS2 TASOR2 PPIB PLCD3 NSD3 ATL3 NOP53 MFN2 RPL10 RPL23A SSRP1 HNRNPUL1 ARMCX1 KIF2C NUP88 DDX27 TIA1 MACROD1 SEC22B PYGB ATAT1 CHORDC1 MTG2 KPNA2 FABP5 RPS8 SGPL1 FBXL18 CDC23 PYGL DDX24 TAB2 RBM5 OSGEP STT3B MIB1 NOC3L SMC5 PIAS2 RPL24 PNPLA6 OAS1 HACD3 GIT1 INTS9 CREB5 GSE1 NFIC NCOR1 FBXO11 CLPTM1L ZNF598 GLI3 TMEM33 HNRNPD ENGASE PRPF3 UGP2 HNRNPH1 EXOC5 NELFB KAT7 ATP6V1D DNAJB2 ZFYVE1 WBP11 DDX39A TADA3 SPTLC1 YTHDF1 SAMM50 PIK3C2A MAP1B DDX56 SETD2 ZNF146 LUC7L RANGAP1 HK1 RNF2 MAEA FN1 IPO7 SUPT6H ATP5F1A ZBTB1 TUBA1A WDR46 MEPCE HELZ HMCES WDR74 EMD PRIM2 GLI1 RREB1 ATP2A2 CXXC1 TANC2 OXA1L PIGT HNRNPH3 STK39 STAU2 TEAD4 PABPC1 RERE FUBP3 HNRNPA0 RRP1 TRUB2 AAAS ADSL RPL15 ELAC2 BUB3 FYTTD1 CRTC2 YWHAE GAS6 CDK17 MRPS27 CCSER2 PDCD6IP NUDT21 INF2 WIZ CITED2 SF3B2 SRP68 ACSL3 BPTF CHD3 EHHADH HSDL1 RNF40 MED1 RBM10 SLC25A3 FKBP4 NOP56 PARP12 LMNB1 CSNK2A2 PTDSS1 ANGPTL2 PPP1CC HBA1 MRPL38 SMC3 PRP4K PCNA RPL27A PLOD1 TSLIG3A SACK1D DERL1 ELAVL1 UTP18 DIXDC1 GSK3B HADHB UTP3 ZMYM4 CCT6A SPATS2L EPRS1 CHD4 OSBPL9 SFXN4 XPO1 HSP90B1 MORC2 SMARCA2 AASS PLRG1 POLR2B NSMCE4A RPS14 INTS12 TANC1 BRCA1 UTP20 ABCB7 TTLL5 ISY1 ZFC3H1 ANKLE2 ADNP2 DDX54 CAPN1 CDC16 ZNF687 BOP1 TRIP12 PPP1CA FKBP8 SDF2L1 SEPTIN7 TCOF1 RAB10 MTFR1 CIT IARS1 GPS2 SLC25A12 INTS11 MTO1 MOV10 ABLIM1 MDC1 SKIC8 GATAD2B OXSR1 DHX30 SMARCA1 TMPO AARS2 DHX34 NCKAP1 SNRPA SETDB1 PDLIM4 SLC25A4 SLFN5 ZC3H4 VIRMA TUBB3 CGN MICALL1 MRPL16 ZNF318 PPFIA1 EIF3B GBF1 ZNF280C BLZF1 NOL8 XRCC6 TERF2 CDC42EP1 ZNF326 ARHGEF17 MFAP1 ZFP36L1 TRMT10C POGZ MACROH2A2 NLK TUFM ARIH1 RBM33 EIF4ENIF1 IPO5 PATL1 SMU1 CGNL1 MRPS34 KIAA1671 CDC5L PSPC1 APC DTNB GTF3C5 UQCRC1 LTBP4 DGCR8 RHBDD2 SEC13 PRDX2 IDH2 CBLL1 SLC25A24 SRSF11 PNO1 GPKOW PSMD11 NAA15 GNAI2 SUZ12

Column: JCB_202201027_DataS1.xlsx-ReferenceLists-Nucleolar_Gene
Caption: of these two sets with our list is indicated in Fig. 1 C and **Data S1**  shows T-test significant YFP-PML+ATO/WT U2OS+ATO  Click here for additional data file
Genes (1387): MOB1B RDM1 LRRC47 KIAA0319L SUB1 ZNF816 TBC1D13 PNRC1 PITX1 TBCA PFKFB4 MUS81 CCDC86 PIK3CB ZEB2 PPID PARP10 VWA5A ANKRD31 FOXA1 BAHCC1 NOP16 FGF5 NKRF MRTO4 LYAR RNF115 SUZ12 TMEM187 TRMT1L AGTPBP1 LRWD1 PHF21B P3H1 ZFHX2 ZNF793 GTPBP4 RORA JPT1 GJC1 PAK6 HOXB5 ZCCHC2 PDZD8 TRIM41 SPTBN4 NBAS ZNF174 PNO1 MTX2 SYT8 PNMA6A GYG2 L3MBTL3 ZCCHC7 HEXD CT45A8 YY1AP1 FBLIM1 GON7 FBXW10B NOL7 PEX14 KREMEN2 EEF1D SIRT1 LRP12 ALDOC PVRIG M1AP APOC3 ZSCAN1 KDM5D CDKN2A SGMS1 SSX5 OSGIN2 DENND5B EDN1 NSA2 DNAL4 SOWAHB TIAM2 UBD EN1 FADS3 JADE3 FAM111A ANKRD1 RUSF1 NIP7 TMEM37 MIX23 NFKBIE DDX5 RRP36 LRP4 FAM90A26 COMMD3-BMI1 TAF1D DDX31 NUB1 CDV3 ZNF773 FAR2 MRI1 RBMY1B ACOX1 UCHL5 PRRG2 ATOSB MESP1 ADAR PTPN6 SH3PXD2B SOX15 GCKR LRRC26 GAR1 DEPDC7 USP37 ZNF583 ANXA10 WDR36 CT45A10 PRY2 EFHD1 UCK1 RPL7A UTP18 MYBBP1A ZSCAN26 ZNF106 XDH TRIM34 NOLC1 MNX1 INO80C TBPL1 TRA2A EFCAB7 CRPPA TICAM1 NGDN UBLCP1 PFKL CHD1 PPIL1 MAP3K14 TMEM178B H1-2 ERICH1 CCDC85C ATXN3 NOC2L TIGD1 WASHC2C FAM90A22 LRRC40 TTLL2 CACHD1 DDX18 ZNF860 PAX9 PRAG1 SNX29 TMEM120B SYDE2 BMP7 BCL11B CD180 FAM90A9 RPL13 EIF3L SFRP1 DZANK1 UBXN8 NIFK VGLL4 GRAMD2A WEE1 LHFPL6 SAP30L HJURP LRRC23 NUDT8 THUMPD3 CCDC34 MAD2L2 BORA GEMIN2 SPRY3 UBE2W PLEK HSPB6 ZNF354A SLC1A3 NKD1 USO1 PHTF1 COQ5 RPL21 JRK ZNF691 BEND7 HS1BP3 ARID5A CNTNAP5 POLR1G LDOC1 SP140 RPS27L RCAN3 NUSAP1 ZNF615 HERPUD2 HORMAD1 RNF215 RPP38 KCTD6 PINX1 NLE1 EXOSC10 VAX1 GALNT5 POP1 DCAF10 METTL5 CRIP2 MXI1 PAPSS1 FBXO11 NUFIP1 ANKRD18B ZNF668 NBEA FBLL1 APEX2 VGLL3 SLC7A10 CYTH1 RRP15 CUZD1 NOL10 EIF2S2 OMD POLR1F LRP10 RIN2 STX17 CDK4 COIL TMEM62 GPALPP1 STK33 MAGED2 THAP3 CT47B1 DNTTIP1 DDAH1 MBD3L2 SLC67A2 CT45A9 EEF1A2 PPP1R7 NKX1-2 ABCF3 RSRC2 TTC3 ZMAT4 PPP1R3D TECPR2 S100A13 LENG9 EIF4E3 SIRT2 KIF2A TFF3 CDK5RAP3 CCDC59 ANKRD49 ZNF154 MYO10 ZFAND2B BCAS3 BTBD16 CERCAM OPLAH ABHD14B IFI27L2 MCEE GAS2 MPHOSPH10 KLHDC4 PRDM1 C1orf210 CCDC148 PELI2 GRWD1 GARIN5A HDGFL1 RGS12 TMEM35B MYSM1 RPS25 SENP3 LBX1 EIPR1 UTY MAGEH1 DSN1 EXOSC2 CD48 NUP188 DDA1 MED21 AATF DCLRE1A SSX2 AMDHD2 GLI2 PELP1 TIMM13 CCDC175 LEUTX ZNF689 CT47A3 PBDC1 ZNF146 SALL1 MOB1A RAD51 ZNF75A HECTD1 DOC2A S100A2 TRIM6-TRIM34 PIGO MAP2K5 SYTL3 CCDC171 GGT5 LIPA IQSEC1 RIOX1 RPL22L1 NACC2 LETMD1 SPOCD1 ZNF117 FAM229B DDRGK1 USP35 ARFIP2 SAMD15 RGS19 PHLDA2 SSX2B HELZ GIN1 LZTS1 SDHA TAF13 RPL19 SIPA1 SPATS2L SLBP PHAF1 CT47A5 STEAP3 ZNF519 SDHAF2 PAK1IP1 AFF4 DENND4A RRP12 SUMO1 RPP30 NUCKS1 PARS2 NOL12 EMX1 TANK ATG10 DMXL1 VSIG4 PTMS RBMY1J BRWD1 NWD1 ASXL1 CT47A7 DNTTIP2 ZNF286A CT45A5 NUDT14 INO80B MPPED2 B3GNT9 SMARCA4 IFI16 PTTG2 USP44 NAA10 DUSP11 GRINA ACOXL ZNF507 ZMYM4 DUX4 CSRNP3 ESF1 MAPK13 USP42 CDK7 ZFP91 ZNF660 ZNF865 RBM20 SMIM20 CEP85 ZNF853 MS4A12 ZNF575 SP5 FBXL22 ZNF800 PWP2 LRRN4 TBX20 NFIC HMGXB3 TUB LIN28A ATP13A3 LSM3 ZNF837 PRDM5 SPATA31F1 THTPA RPL34 SLC6A15 PRUNE2 EBNA1BP2 BAMBI RNF169 PGAM2 MRPS31 PRIMA1 WASHC2A TEX264 B3GNT5 ZBTB14 MYCN UTP20 MIS18BP1 PELI1 RPL18A PGRMC1 ZNF202 UTP15 RBMY1F CLHC1 MBD3L4 TOP1 INTS4 FKBP15 IMP3 RPS17 TRIM51 ANKRD30A BCAM NT5C1B ELOC CATSPERG DKC1 GET3 PSTK DYNC1I2 ZNF880 PLPP4 SPC24 KYAT3 ZNF586 C18orf21 ILF3 PTCH2 SRSF9 KBTBD2 FAM90A1 MCOLN3 TPCN2 TNNT2 BCKDHB CHD3 USP46 FXYD1 DDX54 BIRC2 SCAND3 TSPYL1 CAMLG MBD3L2B MON2 PRY RBMY1D NAT10 RPL3 TCOF1 ZNF77 SIGIRR ABCA12 ECEL1 STK24 RPS27 SRFBP1 UBE2M PRMT7 EWSR1 ZFY ABCC8 RPL29 TNNI1 TBC1D9B ZNF771 TAF4B WDSUB1 ZNF622 ZNF597 HMGB3 CAMK4 NOP53 TTF1 TOX KCNJ14 LEKR1 ETV4 CCDC149 GZF1 GPATCH4 BNIP2 HES7 TAX1BP3 MAP1S ANKRD30B RSL1D1 MYBPH GNAI3 FGF14 KLHDC9 ANKEF1 TBL3 POMT2 ACVR1 UTP23 PPM1E TACSTD2 ZNF428 C9orf152 METTL25B NSUN5 GMPR2 RERG RPL22 TSLIG3C WDR74 KDM6A ZNF142 RGS22 OARD1 METTL22 SMKR1 TTC27 LEMD1 AFG2B EMG1 UBFD1 TWIST2 TMEM42 GET4 FOXJ2 PPDPF AGER TCEA1 RBFOX1 TMX1 ZEB1 ZCCHC10 GASK1B INKA2 ASB2 RPAIN CPS1 CC2D1A ZNF554 FOXM1 SEPTIN7 MNDA MRPL23 RRN3 GNL3L IMP4 RIMS3 GLCCI1 ARL2 ESRRA NSMAF NCOA4 RPS19BP1 CT47A11 RMP64 SCN5A HDHD3 KLF6 RARS1 NPM1 TGDS FTSJ3 SNAPIN SCML2 SNAPC3 TRAF6 KNOP1 OGDHL LEO1 ZCCHC9 GPR157 CASP8AP2 URB2 DHRS3 CT45A3 DCUN1D5 TMEM108 SUPT16H ARL9 RHOJ USP36 C19orf53 ZBTB37 EXOSC5 AKR1C2 TRERF1 MYRFL UTP6 SOSTDC1 BPGM DDX41 POU2F3 UTP14C SMAD2 EID3 RPS27A NECTIN2 CC2D2B RBM28 DQX1 MED27 PYM1 SLC35F3 REXO5 C2orf81 LRRC10B SF3B3 SYCE3 TPPP3 WASL ATXN7L2 RBL2 FAM90A10 ATAD1 CCR2 TMEM79 DDX28 ZNF596 MXRA8 HMGA1 CAB39 TERF1 MAF1 DAB2 NOL9 SSX3 DDX53 WDCP SRSF5 CT47A6 SNRNP35 IQGAP3 RRP1B CIPC SPATA2 CKAP5 MED16 RPL4 C1D RRP1 ZNF324B PRMT6 FBXL2 DDX27 DRGX DEAF1 NIN ERGIC2 DEPDC1 NOL8 CT47A12 PPFIA3 SSX7 JAZF1 TRMT5 COA4 BATF3 RARA SPON1 KRT74 PLOD2 EXOSC9 MYLK4 P3H3 PVALB C2orf68 DCTN3 RRP8 DDX21 KAT6A KIF1B RSL24D1 RBMY1E DHX33 ZNF444 GNL2 MRPS27 ZNF280C MPHOSPH6 NFIB BRF2 DDX11 TMEM131L IER5 KXD1 BYSL CMSS1 QTGAL LSM7 AKR1C4 DIMT1 RBIS BATF2 SUPT20H HMGN2 SLC6A13 DGAT1 MAFB MALT1 SPNS1 DFFB ATP8B2 WDR33 DPPA4 ZNF692 DEDD RBM43 NOVA1 SAPCD2 PELI3 C2CD4A AKAP11 TNFRSF9 SNORC RPF1 ABCC4 MMP24 CCDC7 XRN2 GPR137 TLCD2 UFD1 KCNB2 SRP14 RPL23A ST6GAL2 INPP5J RPAP2 REXO4 NAA50 ACACA SDAD1 LRCH1 ZZZ3 EFCAB14 FAM133B ELAVL1 E2F5 DPH6 TAS2R5 ANKRD20A1 DRICH1 NLK FOXL2NB SERF2 SEMA6C FAM3A NOM1 GALNT17 ANAPC11 MIF4GD CRAMP1 BTBD10 FAM13A FAM90A14 RBBP5 FBXO36 TRIM51G SAMD14 UBXN11 EXOC4 FAU ARPP21 VASN UBE2I CHP2 ATP5MJ FANCG HERC4 GRB2 CSTB CA13 ATXN1 XPO6 UBE2T NDP CBS AXIN1 CUL1 YAP1 GSKIP ETV6 CT47A10 MPND ZNF33A GNAI1 SSX1 WDR82 OSCP1 PFDN1 ALG1 RIMKLA DDX52 DMRT2 DLK2 DNAAF9 NOP2 SREK1IP1 CLDND1 UBR3 ZNF276 VSX1 NVL SSX4B RGS6 CD1E DDX10 MBD3L3 PJA1 HINT3 ZNF678 SELENBP1 PDCD7 POP4 ADAMTS12 NPM3 POPDC3 TENT4B HAP1 WDR46 VEPH1 ZNF404 PWP1 MYRIP CT45A1 SMG6 KIAA1755 LHX8 TMEM151A RNMT MBIP ZNF696 IDH3G CUTC NRIP1 HMGA2 VILL RBMX2 RPL7L1 DIAPH2 ZNF300 ZNF57 SH2D7 DUSP1 RNF125 KLHL35 CARF ZNF71 TNFAIP1 RGCC PRR35 C19orf67 IRAK4 CLN6 NOP56 CT47A8 TAF1C LLPH ZNF577 TRIM60 PARP1 PNKP PARP2 DHX9 KCNC4 TMA7 SNX30 UBE2R2 CTNNBIP1 RBM19 OTUD7A INO80E GNL3 CFAP36 PES1 CT47A9 TERB2 SURF6 APTX GINM1 RPL26L1 NOP58 NUDT19 TIFA NKX1-1 RNFT1 CCDC127 OTUD5 TSSK3 SGF29 KRCC1 ZNF483 MXD3 E2F8 NMD3 EEIG2 SLC30A3 CTSB CMAS C1orf159 SPG11 PTPN11 CILK1 LDB2 DDX51 DDX46 SLC35F4 RPS26 NUDT16 SETMAR GPRIN3 NTRK3 ARHGAP32 PCTP INTS3 ZNF415 IP6K2 NOC4L MOB2 C11orf68 SESN1 ZNF175 CT47A4 HOMEZ GTF3C1 RPS6KA3 RABGEF1 PHF6 FAM131A UTP4 NOC3L ZNF16 PYCARD MACROD2 TCF19 GLI3 MBD3L5 UTP14A CRIPT ZNF571 FEN1 POLR1B TOP2A HSD3B1 OSER1 C15orf61 OLFM1 RRP7A EEF1B2 POP5 DCTN6 PCDHAC1 TRAF4 NARF ZFX ARHGAP11A GPER1 CHCHD1 DTWD1 ENSA BRIX1 WDR76 BOP1 ALG1L2 TMEM143 MYL5 CYB561A3 SELENOH SPTY2D1 ZBTB43 SMPDL3A TMOD2 ALG14 HSD3B2 PRDM10 REXO2 OTP PRR29 CACNG6 TBCK CT45A6 NCAPD2 MAK16 IP6K1 CFAP97 NKIRAS2 TP53TG5 SELENOF SIMC1 POLR1C STOX1 PKMYT1 POLR1A SPECC1 DDX47 MLLT1 HDDC2 DOCK4 ZFHX4 RPS11 CAPS2 BUD23 BMAL2 NOL6 GTSF1L TMEM212 USP51 SETD7 FGF7 PCDH1 PAGE1 SSX4 FOXK1 RPL10A NKX2-3 PELO FPR1 RPL5 PPM1D LRTM3 ZKSCAN2 IPCEF1 DCAF13 NUAK1 DCXR RAC1 SMARCA5 RPL8 GFPT1 URB1 ZNF385B CHD7 DTX3 RPL7 ANKRD18A TMEM31 RPS3A ATP6V1G1 UBTF MED12L RPL9 TOX4 MRPL40 COX10 NPM2 DCAF1 TRMT10A AKR1C3 GPR65 BEND4 POP7 HOXD9 PCID2 NUCLEOLIN TMEM217 GORAB HEATR1 KRR1 SMC2 AEN TTLL1 TYW1 CDCA8 C14orf39 ZNF397 ORC4 ANKRD40 STPG2 POLE3 CTSV DTL IRX2 TSEN15 PIN4 ZSCAN25 POLR1E KDM7A SPIN4 B3GNT4 ZXDC PPIL3 INTS15 CT47A2 USF3 CENPP SPATA17 PPP1R1C RPF2 RSPH14 TNPO2 TRIM52 SNX15 MTCL2 ACTL6B DDX23 PDIA5 NONO FAM90A8 RTF2 RPL13A CT45A2 RBMS2 HTD2 DTD1 ASB18 ZNF419 SPANXN2 P2RX6 ALX3 TFCP2L1 C9orf85 NPR1 DPH5 ELMOD2 MYL3 CCDC137 ZBED5 ZNF593 RPS6KA6 ATF6B MEAK7 PUM3 GLE1 PURG CRYL1 KCTD1 ANG RASSF4 VMP1 AIRIM PLEKHM1 DDX55 CEACAM19 ADTRP OTULINL DDX50 BLCAP RREB1 SNAPC1 POLR1H TTK YY1 MAPKBP1 SMARCB1 SERTAD3 STAG2 SPMAP1 POLR2K ZNF33B ZNF136 PAX5 CIMAP1D TSPYL6 EFHC2 TYW1B CRELD1 ZNF713 KLLN KRI1 RESF1 GCLC UBE2N PHLDA1 TMA16 CRISPLD2 TSPAN6 UTP3 CTTNBP2NL RIOX2 H1-10 RPL27 RSAD2 DOLK EXOSC8 PIM1 ZNF787 LRRC75A NOAZFP WDR12 ACSL3 TULP3 CCDC24 TUT4 NOP9 CHLSN SANBR PTTG1 RRS1 TRIM61 TAF1B FAM90A7 TMEM177 ZNF461 FAM76B GPRC5B EN2 ZNRF2 KIF2B NRG2 N4BP1 GAB1 ZFP41 PHF2 LIN28B KDM4A FAM204A FOXI1 ZNF878 FHIT CYB5D1 PECAM1 MCM10 RNF144B NT5C1B-RDH14 ORC6 CFAP73 VENTX TCHHL1 AGPAT4 ZNF627 NOL11 FBL PNPLA3 NHEJ1 MKI67 PDCD11 VPS51 MAD2L1BP TAOK2 SIX1 ZC3H14 NOP14 PUS7L FEZ2 RLF ZNF275 CDCA7L ELL3 PAFAH1B2 UPF3B SEC24A SHLD3 PXMP4 COX7A2L SLC11A1 TSR2 RBMY1A1 LURAP1L RAE1 BMI1 FANCD2 PRR19 TENM2 LHX6 SPDEF BMS1 PCDHGA2 THYN1 OSMR CENPH DYRK1A MTUS1 WDR3 STON2 DDX24 SUCO CCDC88C DDX56 PPM1B CT47A1 PCP4 MAP3K9 ATF3 POLR2F C8orf34 DHX57 ACADVL ZNF121 SLX9 STAG3 FAM133A ZNF362 LARP4 CSNK1D CT45A7 TMEM50B ANKS6 NCKAP5 RPL18 WDFY3 SMUG1 MDN1 FAM32A ZNF80 DNAJC21 ZSWIM3 WDR55 PDGFRL LIAT1 RBM34 FAM193B DLG3 TBL1X SNX10 DNAJA2 DOHH ABTB1 FAM90A23 PDK3 RPL26 C12orf43 DNMBP FAM131C CPT2 ZNF790 SS18L2 RETSAT SPANXN3 HMGB2 OSBPL3 DEGS2 PSPC1 ERICH2 SURF2 TRIM27 SH3TC1 PTPN13 TBC1D1 PYHIN1 GPR161 TSG101

Column: JCB_202201027_DataS1.xlsx-ReferenceLists-PML_body_Gene
Caption: of these two sets with our list is indicated in Fig. 1 C and **Data S1**  shows T-test significant YFP-PML+ATO/WT U2OS+ATO  Click here for additional data file
Genes (108): DAXX TENM2 THAP1 BASP1 SP100 RNF4 MLIP ZMYM2 EIF3E RD3 SP3 RAD51 TOPORS RPA1 DAPK3 TCF7L2 SP140 TP53 HIPK3 NSMCE2 RGS14 CALCOCO2 MAX SPTBN4 USP7 MAGEA2 RNF111 MORC3 SUMO3 RB1 CIART ATR TERT UBN1 SUMO2 ETS1 PATL1 ZBTB16 HSF1 NBN RFWD3 CHFR PRAM1 TOPBP1 ZNF451 SPN PML ANKRD2 CIITA CHD3 HMBOX1 RNF6 ELF4 TRIM16 ATRX SQSTM1 TRIM8 UBA7 SKI IKBKE KAT6A HIPK2 LRCH4 UBE2I CHEK2 BMAL1 HABP4 TOP3A RPAIN SATB1 ZBED1 WDFY3 KLHL20 MAPK7 SMC5 NFE2 TRIM27 RDM1 CBX5 ISG20 MKNK2 PIAS1 SMC6 NR2C1 TP53INP1 MRE11 CDK9 SKIL N4BP1 SENP2 TDP2 PIAS2 EIF4ENIF1 AKAP8L TP53INP2 MTOR RPA2 SUMO1 PPARGC1A SIRT1 HIPK1 MAGEA2B SERBP1 PIAS4 BLM HIRA PTEN PARK7

Column: JCB_202201027_DataS1.xlsx-ReferenceLists-WT_PML_v_3MAS_PML_mutant_Significant
Caption: of these two sets with our list is indicated in Fig. 1 C and **Data S1**  shows T-test significant YFP-PML+ATO/WT U2OS+ATO  Click here for additional data file
Genes (47): RPAP3 CCDC102A MED23 UBA52 ATF7IP HSPA1A DDX5 SEMG1 ACTN1 PIAS1 NONO HSPA6 PIAS4 NUP50 TRIM24 CSTA RMI1 PIAS2 ZMYM2 GTF2I PML SUMO3 BLM GATAD2B IFI16 SNW1 SUMO1 RANGAP1 HSP90AB1 LDHA MAGED2 TRIM33 CAPN7 XAB2 EXOSC9 ZBTB33 RAD54L2 CCT8 ZNF280B IRF2BP2 HSPA8 MEF2D HNRNPM PIAS3 SUMO2 FUS SETX

Column: JCB_202201027_DataS1.xlsx-ReferenceLists-WT_PML_v_TbID
Caption: of these two sets with our list is indicated in Fig. 1 C and **Data S1**  shows T-test significant YFP-PML+ATO/WT U2OS+ATO  Click here for additional data file
Genes (185): SDE2 ZNF280A ZNF608 UBN2 RTF2 CBX4 GLO1 DAXX ZBTB33 POP4 NAB1 POLD3 RNF169 DNAJC17 MED26 SBNO1 IK IFI16 UIMC1 KANSL3 GTF3C4 NCOA2 GTF2E2 PAPOLG STEEP1 RMI1 BLM CACUL1 PPWD1 PRPF4 RECQL PMS1 ARNT ZHX2 ZNF281 ZMYM5 HIRA ZNHIT6 KDM3B ZC3H11A SART1 PC TPI1 GMEB2 CHD8 MCM10 MED1 TAF6 TRIM33 SLX4IP HSF1 PRCC PIAS3 RBM22 DHX15 DHX38 PSME3IP1 SIMC1 NUFIP2 BCOR SUMO1 LIG3 SFPQ STAT3 ZNF207 SENP6 ZZZ3 C1orf35 PRPF18 NELFA MEF2D ESS2 PCCA NOSIP NCOR2 NELFE FOXK1 ZNF318 DDX42 ZNF106 XAB2 TAF9 CCNT1 CDC5L TAF4 CMTR1 EMSY HCFC1 ZMYM1 HMCES PCNP QRICH1 UBN1 PML ERC2 SUMO3 EXOSC9 SP2 SLU7 NCOR1 MED15 KIF18A PPP1R10 TCF12 ZBTB5 LIN54 SENP5 TBX3 BHLHE40 SUPT20H MASTL PIAS1 SP100 ELF2 HDX PHF21A UBA52 KLF10 USP7 ILKAP CDK7 ANLN MED8 SLC4A1AP CWF19L2 ZNF609 ATXN7 SMCHD1 NR2C1 EYA3 ICE2 SMTN FUBP1 JPT1 PDS5A TCERG1 NNMT SUMO2 SLF2 PIAS4 CREBBP RGPD3 NFRKB LZIC TRIM24 RNF20 TLK2 GPKOW AHDC1 FOXM1 SUGP1 ERCC3 NBN PIAS2 PHF3 PRPF3 CCZ1 EP400 PARP1 PSME3 IRF2BP2 PPIL2 HSPA8 GTF2F2 HNRNPM SART3 GTF2B MAMLD1 GTF2E1 SLX4 L3MBTL3 WDR70 NONO JMJD1C ACACA KDM3A POLK ZNF280B SETX WBP11 NR2C2 RBM12 RAD54L2 NUP50 YEATS2

Column: JCB_202201027_DataS1.xlsx-ReferenceLists-This_study_Putative_PML_interactors
Caption: of these two sets with our list is indicated in Fig. 1 C and **Data S1**  shows T-test significant YFP-PML+ATO/WT U2OS+ATO  Click here for additional data file
Genes (195): ZMYM4 BRAT1 PCCA RRBP1 PCCB FSCN1 SFXN2 MAP1S EEFSEC INTS6 RPL13 MORC3 MYO6 RPL3 ZNF516 MDN1 MDH1 LMO7 THOC2 ANKFY1 RRP12 CLU REXO4 TRIM21 MACROH2A2 TAP1 PARP14 RPS10 RPL26 EIF2B4 MMS19 RASA4B MTHFD1 SLC25A24 OAS1 PSMC6 RPL4 DNM2 BAG3 MCRIP2 HP1BP3 DTX3L TRAF2 LONP1 MAGEB2 CCDC51 NOLC1 MYO1D FDFT1 TNFAIP1 EZHIP EXD2 ZMYM3 NTPCR PARP9 RPS6 PXN PSMD14 PATL1 EIF4G2 GOLT1B SUMO1 CBR1 RSL1D1 RPL18A EEF2 NOL9 RAD50 RPL19 MBOAT7 UTP20 RPL18 EIF3L DERL1 SETX SPATS2L TSPYL2 GCN1 ZC3HAV1L FAM120A H1-4 RPL11 RNF213 OAS3 LIMS1 CSE1L RPF2 ANAPC7 PIAS3 MTCH2 CAV1 RPL8 FASN HSPB8 SENP1 SIMC1 RPL13A IPO5 SENP2 USP34 NAT10 PELP1 RPL21 BAIAP2L1 PSMC5 TRIM24 SUMO3 SYMPK ARMCX3 SAP18 PKP3 SEC23B PTPRF SQSTM1 GMPPA MED24 SLFN5 DVL3 ACSL1 LDHA DDX46 SLC25A22 MYL12A SLC25A5 ZMYM2 RRS1 PIAS1 GSTO1 CSRP1 USO1 RPS7 ACSL4 HSPD1 PKP2 RPL15 RPL14 FHL2 PFKL RPL24 IRF2BP1 RPL23A H1-2 CHTF18 NSF RNF216 GET3 TRIM33 RNF111 AP3D1 PTPMT1 BAG2 PSMD7 INTS5 PIGU SQOR MAGED2 VCP TOPORS HIPK1 WRNIP1 DNAJB2 TUBB6 LRPPRC NOP2 CHCHD6 GTF3C3 ARMCX2 UBR5 TRIM22 ZNF687 CDK18 RPL7A RECQL LPCAT3 ITPR2 USP5 PML PRPF6 TAP2 RPS9 SFXN4 NUCLEOLIN NCAPG RPS27A KRT18 PSMD2 RPL7 TUBA1C CDC16 TRIM28 CTPS1 MED23 GAPDH PGK1 MYBBP1A

Column: JCB_202201027_DataS1.xlsx-ReferenceLists-Common_Barroso_This_study
Caption: of these two sets with our list is indicated in Fig. 1 C and **Data S1**  shows T-test significant YFP-PML+ATO/WT U2OS+ATO  Click here for additional data file
Genes (11): PML SUMO1 RECQL PIAS3 TRIM24 TRIM33 PCCA SIMC1 SUMO3 PIAS1 SETX

Column: JCB_202201027_DataS1.xlsx-ReferenceLists-Common_HPA_Barroso
Caption: of these two sets with our list is indicated in Fig. 1 C and **Data S1**  shows T-test significant YFP-PML+ATO/WT U2OS+ATO  Click here for additional data file
Genes (16): PIAS1 PML NR2C1 SP100 HIRA USP7 DAXX SUMO1 UBN1 BLM PIAS2 HSF1 SUMO3 SUMO2 PIAS4 NBN
